Paper: PMC11407037
Source: Rummagene, which extracts columns of genes from supplementary tables. Genes are given as human symbols even where the study used another organism, and not in the table's order.

Column: main.nxml-Table_6-Panel_a
Genes (18): FAU, PSMD1, RPS13, RPS15, RPS16, RPS17, RPS18, RPS19, RPS20, RPS21, RPS23, RPS24, RPS25, RPS26, RPS27, RPS28, RPS29, RPS5

Column: main.nxml-Table_7-Isolate_code
Genes (11): RPS13, RPS15, RPS16, RPS17, RPS18, RPS19, RPS23, RPS24, RPS25, RPS26, RPS27

Column: main.nxml-Table_8-Isolate_code
Genes (7): FAU, PSMD1, RPS20, RPS21, RPS28, RPS29, RPS5
